Gene lists read by software from the paper's tables and supplementary files (Rummagene). Names were converted to human gene symbols, whatever the organism studied; row order is not kept.

Genes (15): AKT3, IGFBP3, RAB5A, MAL, FGFR3, VEGFA, GIPC1, HDGF, IL13, MAPK3, IGFBP1, SLC16A3, FGFR1, PTK2B, CCL2
Column: mv-v14-1414.nxml--Gene_name_1
Caption: selected from previous literature reports and additional genes under study in our laboratory [10,11] (**Table 1**)  Gene ontology list for target sequences used in PAINT analysisIGFBP-1IGFBP-3EMAP IIIL-13Caspase 4ICE LAP3alpha-SMAZO1Thymosin beta10STK-2CAKMAPK3PDGF-BCD33 antigenRGS19IP1FADK2Tyk2RAB5APKCgamma17IGF-1VEGFMCP-1NeuromodulinPAK-C alphaFGFR-1FGFR-3HDGFMALMCT-4MCT-3Bestrophin

Paper: PMC2493022
